Paper: PMC9934614
Gene lists read by software from the paper's tables and supplementary files (Rummagene). Names were converted to human gene symbols, whatever the organism studied; row order is not kept.

Column: media-5.xlsx-number_polyA_changes_HEK293T-Target_Gene
Genes (26): CDC73, CPSF1, CPSF2, CPSF3, CPSF4, CPSF6, CSTF1, CSTF3, CTR9, FIP1L1, INTS11, LEO1, NUDT21, PABPC1, PABPN1, PAF1, PAPOLA, PCF11, RBBP6, RPRD1A, RPRD1B, SCAF8, SF3A1, SRSF3, SYMPK, THOC5

Column: media-5.xlsx-number_polyA_changes_K562-Target_Gene
Genes (27): CDC73, CPSF1, CPSF2, CPSF3, CPSF4, CPSF6, CPSF7, CSTF1, CSTF2, CSTF3, FIP1L1, INTS11, LEO1, NUDT21, PABPC1, PABPN1, PAPOLA, PCF11, PHF3, RBBP6, RPAP2, RPRD1A, RPRD1B, SCAF1, SCAF4, SCAF8, SYMPK

Column: media-6.xlsx-number_polyA_changes_gwps-Target_Gene
Caption: regulators whose perturbation affected polyA site usage in at least 50 genes (Figure 6B, **Supplementary Table 4**)
Genes (99): AQR, BMS1, CDC5L, CPSF1, CPSF2, CPSF3, CPSF6, CSTF3, DBR1, DHX29, DIS3, DNAJC17, EXOSC2, EXOSC3, EXOSC4, EXOSC5, EXOSC6, EXOSC7, EXOSC8, EXOSC9, FASTKD2, FBL, FIP1L1, GEMIN5, HNRNPK, INTS3, ISG20L2, LSM6, MAGOHB, MBNL1, MRPL21, NAT10, NCBP2, NGDN, NOL6, NOL9, NOP2, NUDT21, PABPN1, PARK7, PDCD11, PES1, PPP1R10, PRPF38A, PRPF4, PUS7, RBM22, RBM25, RBM33, RBM8A, RBMX, RNASEK, RP9, RPF1, RPF2, RPL17, RPL23A, RPL26, RPL27, RPL27A, RPL7A, RPL7L1, RPS13, RPS15, RPS16, RPS18, RPS24, RPS27A, RPS4X, RPS5, RPS6, RPS8, RUVBL2, SF3A3, SMG5, SMN2, SMNDC1, SNRPC, SNRPD2, SRRM2, SRRT, SRSF7, TCERG1, THOC2, THOC3, THOC5, TIAL1, TYW3, UPF1, UPF2, UTP14A, UTP3, WDR12, XRCC6, XRN1, ZC3H13, ZC3H3, ZC3H8, ZFC3H1

Column: media-4.xlsx-ncells_HEK293T-Target_Gene; media-4.xlsx-ncells_K562-Target_Gene; media-3.xlsx-GuideRNAs-TargetGene
Caption: viral transductions in each cell line, we obtained a total of 109,661 single cells (**Supplementary Table 2**)
Genes (42): CDC73, CLP1, CPEB1, CPSF1, CPSF2, CPSF3, CPSF4, CPSF4L, CPSF6, CPSF7, CSTF1, CSTF2, CSTF2T, CSTF3, CTR9, FIP1L1, INTS11, LEO1, NUDT21, PABPC1, PABPC4, PABPN1, PAF1, PAPOLA, PAPOLG, PCF11, PHF3, RBBP6, RPAP2, RPRD1A, RPRD1B, SCAF1, SCAF11, SCAF4, SCAF8, SF3A1, SRSF3, SYMPK, TENT2, TENT4A, TENT4B, THOC5
